Paper: PMC8630118
Gene lists read by software from the paper's tables and supplementary files (Rummagene). Names were converted to human gene symbols, whatever the organism studied; row order is not kept.

Column: 41598_2021_2390_MOESM4_ESM.xls-Sheet1-Unnamed_1
Caption: BioGRID (http://thebiogrid.org) and selected 99 protein candidates that possibly interact with SMAD9 (Supplementary Table S1–**S3**)  Supplementary Information 4
Genes (12): EIF3E FTL CYP11A1 ACTB SMAD9 SMAD4 CSH1 E4F1 GRN FLI1 ACVR1 AP2A1

Column: 41598_2021_2390_MOESM4_ESM.xls-Sheet1-Unnamed_3
Caption: BioGRID (http://thebiogrid.org) and selected 99 protein candidates that possibly interact with SMAD9 (Supplementary Table S1–**S3**)  Supplementary Information 4
Genes (33): SECISBP2 PSAP HEY1 ASB2 DKK1 DNAJC7 CXXC5 ZNF587 TINAGL1 EIF3F ARHGAP9 EIF3C TRIM29 UBQLN4 NAGK ABTB1 PSMD8 UBQLN1 DNAJA3 PIR TBCD ZNF557 ASH2L DSTN PNPLA2 HEYL CLPB MGAT1 PPARD SMAD9 UBE3A SIL1 OTUB1

Column: 41598_2021_Article_2390.nxml--Gene_symbol
Caption: we surveyed the in silico databases of the interactome to identify SMAD9-binding proteins (Fig. **1**)  Candidates of SMAD9 interacting proteins and their E3 activityACTBAP2A1CSH1CYP11A1E4F1FLI1FTLGRNEIF3EMGAT1PPARDPSAPPSMD8QARSTBCDDNAJC7PIREIF3CEIF3FASH2LDNAJA3DSTNDKK1HEY1TRIM29HEYLUBQLN1CXXC5ASB2UBA6NAGKOTUB1UBQLN4PNPLA2TINAGL1ARHGAP9SIL1RMND5ASECISBP2ZNF557ABTB1CLPB
Genes (41): ARHGAP9 FLI1 PSAP HEYL ASH2L FTL DKK1 TBCD UBQLN1 GRN PSMD8 TRIM29 ACTB DNAJC7 PIR RMND5A E4F1 SIL1 MGAT1 EIF3E TINAGL1 DNAJA3 UBQLN4 SECISBP2 EIF3C HEY1 ZNF557 DSTN CSH1 PNPLA2 CYP11A1 PPARD CXXC5 AP2A1 NAGK ABTB1 UBA6 EIF3F CLPB ASB2 OTUB1

Column: 41598_2021_2390_MOESM3_ESM.xls-BioGRID-Unnamed_7
Caption: Supplementary Information 3
Genes (6): NOTCH1 HMGA2 SMAD9 SMAD3 TOB1 SMAD4

Column: 41598_2021_2390_MOESM3_ESM.xls-BioGRID-Unnamed_8
Caption: Supplementary Information 3
Genes (105): MAN1C1 KAT2A PNPLA2 RNF123 BAZ1A ARHGAP9 FTL MCM3AP NAGK DSG4 ARID1B TRIM29 DIAPH3 RRBP1 EXPH5 SMAD9 GRN KMT2D SKIC3 DST CSH2 ASH2L ABTB1 DNAJA3 VSIG8 SPTBN1 SMAD4 UNC45A HEY1 PSG9 MAN1A2 FLI1 SECISBP2 PPP2R5E PELP1 CXXC5 ZNF83 LMO4 ASB2 EIF3F PLEC AFF1 MTMR10 PSAP UBQLN4 ERVV-1 ZNF587B ARNT PRMT6 ACTB RFX1 VPS8 SVEP1 PIR DKK1 E4F1 CEP135 SF3B1 SNRNP70 DSTN TBCD HEYL ZNF592 CAMSAP1 UBQLN1 MACO1 EIF3E PHKA2 PAPPA KAT2B CYP11A1 RMND5A SMAD2 PSMD8 TINAGL1 OTUB1 EIF3C CLPB KDM6A LRP5 DNAJC7 PKP2 TRIP12 MTMR11 UBA6 ZSCAN4 MGAT1 RANBP9 KDM1A ZEB2 AP2A1 ZNF557 CSH1 PABPC4 VCPIP1 CTR9 EVC2 CHPF SMAD7 TERF1 PPARD METAP1 YWHAQ SIL1 LEMD3
